Paper: PMC5138843
Gene lists read by software from the paper's tables and supplementary files (Rummagene). Names were converted to human gene symbols, whatever the organism studied; row order is not kept.

Column: srep38298.nxml--Gene_Name
Caption: 38 most abundant proteins accounted for 75% of the porcine sPCA proteome (Fig. 3b, **Table 1**)  Top 38 most abundant proteins in the porcine sPCAHBBHBALOC100302368ACTC1ALBLUMTAGLNPRSS1ACTG1DCNIGHGLGALS1TFTPM1OGNVIMSAGS100A1CA2CKBGAPDHS100BTPI1ACTA2PEBP1CSRP1SYT7ANXA2TPM2CKMENO1MYL1ANXA5GSTP1FLNA
Genes (33): ACTA2 ACTC1 ACTG1 ALB ANXA2 ANXA5 CA2 CKB CKM CSRP1 DCN ENO1 FLNA GAPDH GSTP1 HBB LGALS1 LUM MYL1 OGN PEBP1 PRSS1 S100A1 S100B SAG SCN2A SYT7 TAGLN TF TPI1 TPM1 TPM2 VIM
